Paper: PMC12898699
Source: Rummagene, which extracts columns of genes from supplementary tables. Genes are given as human symbols even where the study used another organism, and not in the table's order.

Column: ijms-27-01237.nxml-Table_6-Transporter
Genes (6): SLC5A9 SLC5A2 SLC5A1 SLC5A11 SLC5A10 SLC5A4
